Source: Rummagene, which extracts columns of genes from supplementary tables. Genes are given as human symbols even where the study used another organism, and not in the table's order.

Genes (1700): A1BG, AAMDC, AARSD1, ABHD14B, ABL1, ACAA1, ACADSB, ACAN, ACE, ACE2, ACHE, ACOT13, ACOX1, ACP1, ACP5, ACP6, ACRBP, ACVRL1, ACY1, ACY3, ACYP1, ADA, ADA2, ADAM12, ADAM15, ADAM23, ADAM8, ADAM9, ADAMTS1, ADAMTS13, ADAMTS15, ADAMTS16, ADAMTS4, ADAMTS8, ADAMTSL2, ADAMTSL4, ADAMTSL5, ADD1, ADGRB3, ADGRD1, ADGRE1, ADGRE2, ADGRE5, ADGRG1, ADH4, ADIPOQ, AFAP1, AFP, AGR2, AGRN, AGRP, AGT, AGXT, AHCY, AHNAK2, AHSG, AK1, AK2, AKR1B1, AKR7L, AKT3, ALCAM, ALDH1A1, ALDH3A1, ALDH5A1, ALPP, AMBP, AMN, AMOTL2, AMPD3, AMY2A, AMY2B, ANG, ANGPT1, ANGPT2, ANGPTL1, ANGPTL2, ANGPTL4, ANGPTL7, ANKMY2, ANKRD54, ANPEP, ANXA1, ANXA10, ANXA11, ANXA2, ANXA3, ANXA4, ANXA5, AOC1, AOC3, AP1G2, AP3B1, APBB1IP, APCS, APEX1, APOA1, APOA2, APOA4, APOBR, APOD, APOE, APOH, APOL1, APP, ARB2A, AREG, ARFIP1, ARG1, ARHGAP25, ARHGAP45, ARHGEF10, ARHGEF5, ARL2BP, ARSA, ART5, ASAH1, ASAH2, ASGR1, ASGR2, ASRGL1, ATG4A, ATP5IF1, ATRAID, ATXN10, ATXN3, AXIN1, AXL, B3GNT7, B4GALT1, B4GAT1, BACC1, BACH1, BAG3, BAIAP2, BAMBI, BANK1, BCAM, BCAN, BCAT1, BCHE, BCL2, BCL2L15, BCR, BDNF, BID, BIRC2, BLMH, BLNK, BLVRB, BMP10, BMP6, BMPER, BOC, BOLA1, BPIFA2, BPIFB1, BPIFB2, BRSK2, BSG, BST1, BST2, BTC, BTD, C1GALT1C1, C1QA, C1QTNF1, C1QTNF5, C1QTNF9, C1R, C1RL, C1S, C1orf116, C2CD2L, C2orf69, C4BPB, C5, C6orf58, C7, C8B, C9, CA1, CA12, CA13, CA2, CA3, CA4, CA5A, CA6, CA9, CACNB3, CACYBP, CALB1, CALCB, CALCOCO1, CALCOCO2, CAMKK1, CANT1, CAPG, CARHSP1, CASP1, CASP10, CASP7, CASP8, CAT, CBLIF, CBLN4, CC2D1A, CCDC134, CCDC50, CCDC80, CCER2, CCL13, CCL14, CCL16, CCL17, CCL18, CCL19, CCL2, CCL20, CCL21, CCL22, CCL23, CCL24, CCL25, CCL26, CCL27, CCL3, CCL5, CCL7, CCL8, CCN1, CCN2, CCN3, CCN4, CCND2, CCS, CD101, CD109, CD14, CD163, CD164, CD164L2, CD177, CD1C, CD2, CD200, CD200R1, CD207, CD209, CD22, CD226, CD244, CD248, CD27, CD274, CD276, CD2AP, CD300A, CD300C, CD300E, CD300LF, CD300LG, CD302, CD33, CD34, CD36, CD38, CD4, CD40, CD40LG, CD48, CD5, CD55, CD58, CD59, CD5L, CD6, CD63, CD69, CD7, CD72, CD74, CD79B, CD80, CD83, CD8A, CD99L2, CDA, CDC27, CDCP1, CDH1, CDH15, CDH2, CDH23, CDH3, CDH5, CDH6, CDHR1, CDHR5, CDKN1A, CDNF, CEACAM1, CEACAM16, CEACAM19, CEACAM20, CEACAM21, CEACAM5, CEACAM6, CEACAM8, CEBPB, CELA2A, CELA3A, CELSR2, CEMIP2, CENPF, CEP152, CEP170, CEP20, CEP43, CEP85, CES1, CES2, CES3, CETN3, CFC1, CFD, CFH, CFHR2, CFHR4, CFHR5, CFI, CFP, CGA, CGREF1, CHAC2, CHAD, CHCHD10, CHCHD6, CHGA, CHGB, CHI3L1, CHIT1, CHL1, CHLSN, CHMP1A, CHMP6, CHRDL1, CIAPIN1, CILP, CIT, CKAP4, CLC, CLEC10A, CLEC11A, CLEC12A, CLEC14A, CLEC1A, CLEC1B, CLEC3B, CLEC4A, CLEC4C, CLEC4D, CLEC4M, CLEC5A, CLEC6A, CLEC7A, CLGN, CLIC5, CLIP2, CLMP, CLPS, CLSTN2, CLSTN3, CLUL1, CMC1, CNDP1, CNPY4, CNTN1, CNTN3, CNTN4, CNTN5, CNTNAP2, COCH, COL15A1, COL1A1, COL24A1, COL28A1, COL2A1, COL4A1, COL5A1, COL6A3, COL9A1, COLEC12, COMMD1, COMP, COMT, COQ7, CPA1, CPA2, CPA4, CPB1, CPB2, CPE, CPM, CPOX, CPPED1, CPQ, CPTP, CPVL, CPXM1, CR1, CR2, CRACR2A, CRADD, CREG1, CRELD1, CRELD2, CRH, CRHBP, CRIM1, CRIP2, CRISP2, CRISP3, CRNN, CRTAC1, CRTAM, CRYBB1, CRYBB2, CRYGD, CRYM, CRYZL1, CSF1, CSF1R, CSF2, CSF2RB, CSF3, CSF3R, CSPG4, CST1, CST3, CST5, CST7, CTBS, CTRB1, CTRC, CTRL, CTSB, CTSC, CTSD, CTSE, CTSF, CTSO, CTSV, CTSZ, CWC15, CXADR, CXCL1, CXCL10, CXCL11, CXCL12, CXCL13, CXCL14, CXCL5, CXCL6, CXCL8, CXCL9, CYB5R2, CYTL1, DAG1, DAPK2, DARS1, DBH, DBI, DBN1, DBNL, DCBLD2, DCC, DCN, DCTD, DCTPP1, DCXR, DDAH1, DDC, DDI2, DDT, DECR1, DFFA, DHRS4L2, DIPK2B, DKK1, DKK3, DKK4, DKKL1, DLL1, DMP1, DNAJA4, DNAJB1, DNAJB14, DNAJB6, DNER, DNM1, DNMBP, DNPEP, DNPH1, DOC2B, DOK2, DPEP1, DPEP2, DPP10, DPP4, DPP6, DPT, DPY30, DRAXIN, DSC2, DSCAM, DSG2, DSG3, DSG4, DTD1, DTYMK, DUSP29, EBAG9, EBI3, ECE1, ECHDC3, ECHS1, ECI2, ECM1, EDA2R, EDAR, EDDM3B, EDIL3, EDN1, EFCAB14, EFEMP1, EFHD1, EFNA1, EGFL7, EGFLAM, EGFR, EGLN1, EHBP1, EHD3, EIF2AK2, EIF2AK3, EIF5, ELAC1, ELN, ELOA, ENDOU, ENG, ENO1, ENO3, ENPEP, ENPP2, ENPP5, ENPP6, ENPP7, ENSA, ENTPD5, ENTPD6, EPGN, EPHA1, EPHA2, EPHA4, EPHB6, EPO, EPPK1, EPS8L2, ERBB2, ERBB3, ERBB4, EREG, ERI1, ERMAP, ERN1, ERP44, ESAM, ESM1, ESYT2, EVI5, EXTL1, F11, F11R, F12, F13B, F2, F2R, F7, F9, FABP1, FABP2, FABP3, FABP4, FABP5, FABP6, FABP9, FADD, FAM13A, FAM171B, FAM20A, FAM3B, FAM3C, FAM3D, FAP, FARSA, FAS, FASLG, FBLN2, FBN2, FBP1, FCAMR, FCAR, FCER1A, FCER2, FCGR2A, FCGR2B, FCN1, FCN2, FCRL1, FCRL2, FCRL3, FCRL6, FCRLB, FDX1, FES, FETUB, FGA, FGF2, FGF21, FGF23, FGF5, FGFBP1, FGFBP2, FGFR2, FGFR4, FGL1, FGR, FHIT, FIS1, FKBP14, FKBP1B, FKBP4, FKBP5, FLRT2, FLT4, FN1, FNDC1, FNTA, FOLH1, FOLR1, FOLR2, FOXJ3, FOXO1, FRZB, FSHB, FST, FSTL1, FSTL3, FTCD, FUCA1, FUOM, FUT1, FUT8, FXN, GAGE2A, GAL, GALNT10, GALNT2, GALNT3, GALNT5, GALNT7, GART, GAS2, GAS6, GASK1A, GBP1, GBP2, GC, GCHFR, GCNT1, GDF15, GDNF, GFAP, GFRA1, GFRA2, GFRAL, GGCT, GGH, GGT1, GGT5, GHR, GHRL, GIMAP7, GIP, GIPC2, GIPC3, GIT1, GLA, GLB1, GLO1, GLRX, GLRX5, GLT8D2, GM2A, GMFG, GMPR2, GNAS, GNLY, GNPDA1, GOLGA3, GOLM2, GP1BB, GP6, GPA33, GPC1, GPC5, GPHA2, GPIHBP1, GPNMB, GPR15LG, GPR37, GPRC5C, GRAP2, GRHPR, GRIK2, GRK5, GRN, GRP, GRPEL1, GSN, GSTA1, GSTA3, GSTP1, GSTT2B, GUCA2A, GYS1, GZMH, HADH, HAGH, HAVCR1, HAVCR2, HBEGF, HBQ1, HBZ, HCLS1, HDDC2, HDGF, HDGFL2, HEBP1, HEG1, HEPACAM2, HEPH, HGF, HGFAC, HIP1R, HJV, HMBS, HMCN2, HMOX1, HMOX2, HNMT, HPGDS, HPSE, HRC, HRG, HS1BP3, HS3ST3B1, HS6ST1, HS6ST2, HSBP1, HSD17B14, HSDL2, HSPA2, HSPG2, HYAL1, HYOU1, ICAM3, ICAM4, ICAM5, IDI2, IDO1, IDUA, IFI30, IFIT3, IFNAR1, IFNGR1, IFNGR2, IFNL1, IFNLR1, IGBP1, IGDCC4, IGF1R, IGF2R, IGFBP2, IGFBP3, IGFBP4, IGFBP6, IGFBP7, IGFBPL1, IGSF21, IGSF3, IGSF8, IGSF9, IL10, IL10RA, IL10RB, IL12B, IL12RB1, IL13RA1, IL15RA, IL16, IL17C, IL17D, IL17RA, IL17RB, IL18, IL18BP, IL18R1, IL19, IL1R1, IL1R2, IL1RAP, IL1RN, IL22RA1, IL27, IL2RA, IL31RA, IL32, IL33R, IL34, IL36A, IL36G, IL36R, IL4R, IL5RA, IL6R, IL6ST, IL7R, IMMT, IMPA1, ING1, INHBB, INHBC, INPP1, INPP5D, INSL3, INSL4, INSL5, INSR, IPCEF1, IQGAP2, IRAK4, ISLR2, ISM1, IST1, ITGA11, ITGA2, ITGA5, ITGA6, ITGAV, ITGB2, ITGB5, ITGB6, ITGBL1, ITIH1, ITIH3, ITIH4, ITIH5, ITPA, JAM3, JPT2, KAZALD1, KCTD5, KDR, KEL, KHK, KIAA0319, KIF1C, KIFBP, KIR2DL2, KIR2DS4, KIRREL2, KIT, KLB, KLK1, KLK10, KLK11, KLK12, KLK13, KLK14, KLK15, KLK3, KLK4, KLK6, KLK7, KLK8, KLKB1, KLRD1, KLRF1, KLRK1, KRT18, KRT19, KRT5, KYAT1, KYNU, L1CAM, LACRT, LACTB2, LAG3, LAIR1, LAIR2, LAMA4, LAMB1, LAMP2, LAMP3, LAP3, LAT, LATS1, LAYN, LBP, LCAT, LCN15, LCP1, LDLR, LDLRAP1, LECT2, LEFTY2, LEP, LEPR, LGALS1, LGALS3BP, LGALS4, LGALS8, LGALS9, LGMN, LHB, LIFR, LILRA2, LILRA3, LILRA6, LILRB1, LILRB2, LILRB5, LONP1, LPA, LPCAT2, LPL, LPO, LRCH4, LRIG1, LRIG3, LRP1, LRPAP1, LRRC37A2, LRRC38, LRRFIP1, LRRN1, LRTM2, LSP1, LTA4H, LTBP2, LTBP3, LUZP2, LXN, LY6D, LY75, LY9, LY96, LYAR, LYPD3, LYPD8, LYSMD3, LYVE1, LYZL2, LZTFL1, M6PR, MAD1L1, MAMDC2, MAN1A2, MANF, MANSC4, MAP2, MAP4K5, MAPK13, MAPK9, MARCO, MATN2, MATN3, MAVS, MAX, MBL2, MCAM, MCEE, MCEMP1, MCFD2, MDGA1, MDH1, MECR, MEGF10, MEGF11, MEGF9, MELTF, MEP1A, MEP1B, MEPE, MERTK, METAP1D, METAP2, MFAP4, MFAP5, MFGE8, MGMT, MIA, MIF, MILR1, MINDY1, MINK1, MITD1, MMP1, MMP10, MMP12, MMP7, MMP8, MMP9, MMUT, MOCS2, MPHOSPH8, MPI, MPO, MSMB, MSR1, MSRA, MST1, MSTN, MTHFD2, MTHFSD, MTIF3, MTSS1, MTUS1, MUC13, MUC16, MUC2, MVK, MYBPC2, MYDGF, MYO9B, MYOM2, MYOM3, NAA80, NAAA, NADK, NAGA, NAGK, NAGPA, NAPRT, NBL1, NBN, NCAM1, NCAM2, NCAN, NCF2, NCR1, NCS1, NECTIN2, NECTIN4, NELL1, NEO1, NEXN, NFATC1, NFKB1, NFKBIE, NFU1, NGRN, NHERF1, NHERF2, NHLRC3, NID1, NID2, NIT1, NIT2, NME3, NMI, NMNAT1, NOMO1, NOS1, NOTCH2, NPC2, NPHS1, NPL, NPPB, NPPC, NPTX1, NPTX2, NPTXR, NRP1, NRTN, NSFL1C, NT5C, NT5C3A, NT5E, NTF3, NTRK2, NTRK3, NUB1, NUCB2, NUDT15, NUDT16, NUDT2, NUDT5, NUMB, NXPH3, OBP2B, OCLN, ODAM, OGFR, OGN, OLFM4, OMG, OMP, OPHN1, OPLAH, OPTC, OSCAR, OSMR, OSTN, OTOA, OTUD7B, OXCT1, OXT, P4HB, PACS2, PADI2, PADI4, PAEP, PAFAH2, PAG1, PALM, PALM2AKAP2, PAM, PAMR1, PAPPA, PARD3, PARK7, PARP1, PBLD, PCBD1, PCBP2, PCDH1, PCDH12, PCDH17, PCDH7, PCDH9, PCDHB15, PCOLCE, PCSK7, PCSK9, PDCD1LG2, PDCD5, PDCD6, PDE5A, PDGFA, PDGFC, PDGFRA, PDIA4, PDIA5, PDZD2, PDZK1, PEAR1, PEBP1, PECR, PENK, PEPD, PER3, PF4, PFKFB2, PGD, PGLYRP1, PGLYRP2, PGLYRP4, PHACTR2, PHLDB1, PHYKPL, PI16, PI3, PIBF1, PIGR, PIK3AP1, PIK3IP1, PILRA, PILRB, PINLYP, PKD2, PKLR, PKN3, PLA2G10, PLA2G15, PLA2G1B, PLA2G2A, PLA2G4A, PLA2G7, PLAT, PLAU, PLAUR, PLB1, PLCB2, PLEKHO1, PLG, PLIN3, PLSCR3, PLTP, PLXDC1, PLXDC2, PLXNA4, PLXNB2, PLXNB3, PM20D1, PMM2, PMS1, PMVK, PNLIPRP2, PODXL, POF1B, POMC, PON1, PON2, PON3, POSTN, PPCDC, PPIE, PPL, PPM1F, PPME1, PPP1R14A, PPP1R14D, PPP2R5A, PRAP1, PRCP, PRDX1, PRDX5, PRDX6, PRELP, PRG2, PRG3, PRKAR2A, PRKG1, PRND, PROC, PROCR, PROK1, PROS1, PRR4, PRRT3, PRSS2, PRSS22, PRSS27, PRSS53, PRSS8, PRTFDC1, PRTG, PRTN3, PSAP, PSAPL1, PSCA, PSG1, PSMD5, PSME1, PSME2, PSMG3, PSMG4, PSRC1, PSTPIP2, PTGES2, PTGR1, PTH1R, PTPRB, PTPRF, PTPRM, PTPRN2, PTPRR, PTPRS, PVALB, PVR, PXDNL, PXN, PYDC1, PZP, QPCT, QSOX1, RAB11FIP3, RAB33A, RAB44, RABEPK, RABGAP1L, RAD23B, RALB, RANBP1, RARRES1, RARRES2, RASSF2, RBKS, RBM17, RBP1, RBP2, RBP5, RBP7, RBPMS2, RECK, REEP4, REG1A, REG1B, REG3A, REG4, RELT, REN, RET, RETN, RGMA, RGMB, RIGI, RILPL2, RLN2, RNASE1, RNASE10, RNASE3, RNASE4, RNASE6, RNASEH2A, RNASET2, RNF149, RNF43, ROBO1, ROBO2, ROBO4, ROR1, RP2, RPA2, RPE, RPL14, RRM2, RRM2B, RSPO1, RSPO3, RTBDN, RTN4IP1, RTN4R, RWDD1, S100A11, S100A12, S100A13, S100A4, S100G, SAMD9L, SAT2, SAXO6, SCAMP3, SCARA5, SCARB2, SCARF1, SCARF2, SCG3, SCGB1A1, SCGB3A1, SCGB3A2, SCLY, SCN4B, SCRN1, SCT, SDC1, SDC4, SDCCAG8, SDHB, SDK2, SEC31A, SEL1L, SELE, SELENOP, SELL, SELP, SEMA3F, SEMA4D, SEMA6C, SEMA7A, SEPTIN8, SEPTIN9, SERPINA1, SERPINA11, SERPINA12, SERPINA3, SERPINA4, SERPINA5, SERPINA7, SERPINA9, SERPINB1, SERPINB5, SERPINB6, SERPINB8, SERPINB9, SERPINC1, SERPIND1, SERPINE1, SERPINE2, SERPINF1, SERPINF2, SERPING1, SERPINH1, SERPINI1, SERPINI2, SESTD1, SETMAR, SEZ6, SEZ6L, SF3B4, SFRP1, SFRP4, SFTPA1, SFTPA2, SFTPD, SGSH, SH2B3, SH2D1A, SH3BP1, SH3GLB2, SHBG, SHH, SHISA5, SHMT1, SHPK, SIAE, SIGLEC10, SIGLEC5, SIGLEC6, SIGLEC7, SIGLEC8, SIGLEC9, SIL1, SIRPA, SIRPB1, SIRT2, SKAP1, SLA2, SLAMF6, SLAMF7, SLAMF8, SLC27A4, SLC39A5, SLC4A1, SLIT2, SLITRK1, SLITRK2, SLITRK6, SLMAP, SLURP1, SMAD1, SMOC1, SMOC2, SMPD1, SMPDL3A, SNAP25, SNCA, SNCG, SNED1, SNX15, SNX9, SOD1, SOD2, SOD3, SORBS1, SORCS2, SORT1, SOST, SPAG1, SPARCL1, SPESP1, SPINK1, SPINK2, SPINK4, SPINK5, SPINK6, SPINK8, SPINT1, SPINT2, SPINT3, SPOCK1, SPON1, SPON2, SPRED2, SPRR3, SPRY2, SPTLC1, SRP14, SRPX, SSC4D, ST3GAL1, ST6GAL1, ST8SIA1, STAB2, STAT2, STX16, STX7, STX8, STXBP1, SUGP1, SULT2A1, SUMF2, SUOX, SUSD1, SUSD2, SUSD4, SV2A, SWAP70, SYAP1, SYTL4, TACSTD2, TAFA5, TALDO1, TARBP2, TBC1D17, TBC1D23, TBCA, TBCB, TBCC, TCL1A, TCN1, TCN2, TCOF1, TCTN3, TDP1, TDRKH, TEK, TEX101, TF, TFF1, TFF2, TFF3, TFPI, TFPI2, TFRC, TG, TGFA, TGFB1, TGFB2, TGFBI, TGFBR2, TGFBR3, TGM2, TGOLN2, THBD, THBS2, THBS4, THPO, THSD1, THTPA, THY1, TIE1, TIGAR, TIGIT, TIMD4, TIMM10, TIMP1, TIMP2, TIMP4, TINAGL1, TIPE2, TJAP1, TK1, TLR1, TLR3, TLR4, TMED8, TMEM106A, TMEM132A, TMEM25, TMPRSS11D, TMPRSS15, TMPRSS5, TNC, TNFAIP2, TNFAIP8, TNFRSF10A, TNFRSF10B, TNFRSF12A, TNFRSF13B, TNFRSF14, TNFRSF17, TNFRSF19, TNFRSF1A, TNFRSF1B, TNFRSF21, TNFRSF4, TNFRSF6B, TNFRSF8, TNFRSF9, TNFSF10, TNFSF11, TNFSF12, TNFSF13, TNFSF13B, TNFSF14, TNFSF8, TNIP1, TNR, TOP2B, TOR1AIP1, TP53, TP53I3, TPK1, TPMT, TPP1, TPPP3, TPR, TRDMT1, TREH, TREM2, TREML2, TRIM21, TRIM25, TRIM5, TRIM58, TSC22D1, TSPAN15, TSPAN8, TSPYL1, TST, TTF2, TTR, TWF2, TXNDC15, TXNDC5, TXNDC9, TXNRD1, TYMP, TYRO3, TYRP1, UBAC1, UBE2L6, ULBP2, UMOD, UPB1, UROD, UROS, USP28, USP8, UXS1, VAMP5, VAMP8, VASH1, VASN, VAT1, VAV3, VCAM1, VCAN, VCPKMT, VEGFA, VEGFB, VEGFC, VEGFD, VGF, VIT, VMO1, VNN2, VPS4B, VSIG10, VSIG10L, VSIG2, VSIG4, VSIR, VSNL1, VSTM1, VSTM2L, VTI1A, VWA1, VWC2L, VWF, WARS1, WASF1, WASHC3, WFDC1, WFDC12, WFDC2, WFIKKN1, WFIKKN2, WIF1, WNT9A, WWP2, XCL1, XG, XPNPEP2, XRCC4, YES1, YJU2, YOD1, ZBP1, ZBTB16, ZBTB17, ZFYVE19, ZP3, ZPR1
Column: medi-104-e45102-s001.xlsx-Supplementary_Material_5-gene_exposure

Genes (16): COL10A1, CTSH, GOLM1, IL17RD, IL1RN, KLC1, MMP12, MST1, NPNT, PILRA, PLG, SERPINA1, SMPD1, SNX1, STARD5, TIE1
Column: medi-104-e45102-s001.xlsx-Supplementary_Material_6-Target_gene

Genes (8): APOE, DAG1, MMP12, MST1, PILRA, PILRB, SEPTIN8, TIE1
Column: medi-104-e45102-s001.xlsx-Supplementary_Material_7-Unnamed_0

Genes (25): ACY1, ADORA1, ADORA3, ADRB2, CHUK, GRIN1, GRIN2A, GRIN2B, GRIN2D, GRIN3A, GSS, HDAC2, IKBKB, IL13, IL4, IL4R, NR3C1, NR3C2, PDE3A, PDE4A, PDE4B, PDE4C, PDE4D, PGR, SLC7A11
Column: medi-104-e45102-s001.xlsx-Supplementary_Material_8-Drug_Target

Paper: PMC12517858 (part 2 of 2)
